Gene lists read by software from the paper's tables and supplementary files (Rummagene). Names were converted to human gene symbols, whatever the organism studied; row order is not kept.

Genes (5): TSG101, GAPDH, CD63, IFI6, GPX4
Column: 41419_2025_7456_MOESM1_ESM.pdf-3-Antigens

Paper: PMC11847927
